Gene lists read by software from the paper's tables and supplementary files (Rummagene). Names were converted to human gene symbols, whatever the organism studied; row order is not kept.

Genes (1314): AKAP6, GARRE1, NDUFA10, ITCH, SLC19A3, CHL1, FMNL2, HNRNPU, CLEC7A, PHLDB1, MAPKAP1, SOBP, DES, GABRE, TTC17, RAMP1, KYNU, SH3PXD2B, ZNF91, MFGE8, ARHGAP15, MAPK10, SLC25A4, LCOR, CAPN7, BCL11B, NCAM1, ADIPOQ, ATAD5, ITGA9, OSBPL1A, MLF1, PRRC2B, GUCY1A2, IQGAP2, ZNF148, FASTKD1, FNIP2, PCOLCE2, MTUS2, RFTN1, GMDS, CCM2, EPHA3, NOX4, ELK3, SMC5, MAP3K8, CSGALNACT2, ATP9A, LRRTM3, DNAAF9, DCP1B, RHOJ, INSR, CPA3, PIK3C2B, TANK, WAC, LRRC2, SAMD4A, PXDNL, PRKAA2, PRRC2C, ZFHX3, VCL, ASH1L, PIEZO2, ABCC9, DYRK1A, KAZN, SPRED2, PDS5B, HIVEP3, ADK, SH3BGRL, SMG1, CLMP, COL22A1, CCNY, SEMA5A, LNPEP, DEK, TBC1D1, STRN3, AGBL4, HERC1, ANTXR1, FN1, IRS2, MNAT1, MDFIC, ACVR1C, CKAP5, FNBP4, AP2A2, ZFP36L1, FOCAD, ZNRF1, PPP1R12A, MEST, ANKRD1, KNTC1, RNF149, HNRNPH1, VCAN, DHRS3, KIAA0232, HIBCH, CSRP3, PDGFD, ETFA, LSAMP, FRMD4A, RBMS1, ANO6, CUL4A, SPATS2L, AQP7, KBTBD12, HTT, MAP2K1, MAP4, ROR2, RNF13, MANBA, PLXNA4, PLIN1, ELF2, XIRP2, NDRG4, CHD9, GOT1, FRMD3, ABCA8, SH2B3, MTHFD1L, MAGI2, MACROD2, ETFDH, AFF3, PIK3C2A, UBR2, IKBKB, FBN1, CD163L1, GFPT2, PDK4, UVRAG, RALGAPA2, SVIL, MTR, VPS45, ACTN1, MYH7B, VAV3, NCOR1, STAT4, PHC3, JPH2, PDE3B, LTBP1, MLYCD, BICC1, DPF3, MGST3, ESR1, RAB2A, ZHX2, NID1, CTIF, VIPR2, ASAP1, IL1RAPL2, PARP14, XPO4, XPO1, PIK3R1, NAMPT, NNT, PLCG2, MRC1, SORT1, SMG6, SPPL3, LONP2, ADRA1A, USP24, ADAMTSL1, DHRSX, MYH9, TBX5, ATOSA, DRC8, PRG4, HOOK2, PRICKLE2, PPFIBP1, DGKD, SLC7A6, POLA1, SIK2, NCKAP5, ENTPD1, NBEA, SLC25A12, RNF216, SRSF11, NR6A1, ADCY6, ELOVL5, LDLRAD3, GIGYF2, RASGRP3, PIK3R5, MTSS1, KLHL2, UBAC2, TXLNB, SMC4, CADPS, GBE1, ST6GAL1, GAB2, ASTN2, SLA, SCAPER, MGAT4C, STRN, KDM6A, SPRED1, PPP2R1B, C7, PID1, ADAMTSL3, RGS6, PUM1, ARHGAP6, CEP85L, FMN1, SNX29, MAP4K3, SRGAP2, SCN5A, PDE1C, VPS13C, ITGAV, MLXIPL, CTNND2, CERS6, CCDC141, ADIPOR2, IQGAP1, CGNL1, PHKB, SRSF4, MPC1, EVA1C, NRXN3, SNX9, PRKCB, MTFR1, FBXO40, EYA4, CUX1, CEP128, ITLN1, SGCG, ADCY5, SLC11A1, EGFLAM, PKP2, ZBTB20, GRB2, ASAH1, YAF2, STX3, JAK2, PCDH7, BNC2, DPYSL3, KIAA1217, MLLT10, USP28, CAPZB, ACACA, HNRNPC, RBFOX1, NCEH1, CNOT1, ARHGAP18, PALMD, DPY19L2, POU2F1, RNF150, WNK2, PACRG, EHMT1, XYLT1, STAB1, MID1, STIM1, RAF1, HDAC9, EXOC6B, DENND5B, SOD2, TSPAN5, IRAK3, TBC1D14, FCGR2A, KCNMB2, PECR, CNTNAP3B, UBE2G1, SMYD3, BARD1, NALF1, HP1BP3, BCL6, SMYD2, DLG2, ABLIM3, PPP1R9A, DOCK9, KIF21A, SORBS2, NABP1, KANK1, NSF, NFATC3, SRPK2, NEK7, PRKCH, ELL2, DOCK10, GARNL3, SPPL2A, RNF130, PCGF5, BBS9, DNAJC13, RABGEF1, C2CD2, MYH11, ANKRD44, MAN1A2, MTDH, NFE2L2, PARP8, CDH2, STXBP6, USP15, FAR1, MMS22L, CHSY1, FOXO3, SEMA6A, RAP1A, COL4A4, MYH7, LARP1, RTN4, DOCK11, ITIH5, CDK19, MCTP1, NHSL1, PCCA, AFG3L2, FNDC3A, VPS13D, PRKDC, VWF, FBXL20, ACYP2, PLIN4, PBRM1, COA1, PRKAR2B, ZBTB38, AKAP12, PDLIM5, MYOCD, SETX, SBF2, SLCO2B1, MAPK1, GNG7, KIDINS220, PDS5A, SIPA1L1, DCN, RGL1, HMGN3, SIRPB2, TXNRD1, KTN1, PITPNC1, CPVL, LDB2, PACSIN2, PBX3, PPARA, AOAH, WWTR1, BTRC, CCDC80, PHACTR2, RBPJ, HERC3, TSHZ2, FAM13A, ITGA1, FOXP2, GSN, RB1, CCSER1, ALPK2, CHST15, UBR3, FRMD5, DAAM2, SLTM, ZEB2, ZNF680, RCOR3, LPAR1, IL1R1, RHOBTB3, BRIP1, XRCC5, REV3L, APP, SLMAP, GBF1, STK33, SMOC2, REEP1, ITFG1, KIF13A, CAP2, FBXO32, POSTN, VKORC1L1, MAP2K5, PARP4, DAPK2, ATM, TBC1D5, STAT3, ZNF638, ROBO1, ITGA6, RB1CC1, NEXN, NSMCE2, RRAS2, NFKB1, FBN2, FNBP1, ZDHHC14, LRRK2, FLNB, JAZF1, CAV2, LIMA1, EPS8, KIRREL3, MYO1D, COL3A1, VPS13A, RAPGEF1, DPYD, F13A1, HADHA, HECTD4, CLASP1, SOX5, SLC20A2, CENPK, PLA2G5, STOX2, EGFR, FYN, MSI2, ANGPTL4, EMCN, FILIP1, DOCK5, CRIM1, CHCHD3, ANK3, CCND3, NFYC, CR1, PHTF2, NAIP, RNF38, ST6GALNAC5, COL12A1, IFI16, RPS6KC1, CD96, ECE1, PELI1, MAMDC2, SLIT3, MGLL, PI4KA, EMB, UGGT2, ACSM3, BUB1B, CYRIB, TACC3, SND1, HECW2, ZNF207, STRBP, PSD3, RBM47, ADAM23, ATP8B4, CREBBP, PIP5K1B, MS4A4E, EYA1, AUH, ATXN2, KIAA1549, SDCCAG8, RREB1, SMCHD1, FLRT2, CLTC, CAT, NMD3, EMP1, SEMA3A, RERE, ATR, PTBP2, DIP2A, SLC16A7, GRB10, MAST2, ATRN, OSBPL9, NEK10, CASZ1, SULF1, HMCN1, FOXO1, ACSS2, RHOT1, PFKFB3, IKZF1, ZNF33A, FGD4, ABI3BP, PPP2R5A, RASA1, COL4A2, MERTK, ASB15, NFAT5, IGF1, ECHDC1, GATA4, DAAM1, SOS2, ARGLU1, IPO9, ATP2B1, TTBK2, ZFAND6, ADH1B, PPP1R12B, ST3GAL6, MGST1, ABCA10, FNIP1, CEP350, ETS1, BICD1, SCLT1, UBE4B, CAB39, RAB28, SLC9A9, BNIP3L, HAS1, GAB3, LDB3, CRADD, MAML3, COL1A2, HSPG2, GTF2I, VTI1A, CAPZA1, CBR4, MAP3K2, FRMD4B, SLC39A11, CCDC88A, ZNF521, NKTR, KLHL7, MICAL3, ANO5, EXOC4, DIAPH3, AGAP1, BCKDHB, NPAS2, FER, CEP170, BRWD1, MDH1, BTNL9, NFIC, RNF115, MBNL2, TBL1XR1, USP25, MAPK8, GIT2, KLHL29, RNF152, PHIP, STX7, GABRB1, PTBP3, PTGER3, TCF7L2, PKD2, ATF6, MYO18B, CDK5RAP2, USP33, ADAMTS12, SLC35F1, ZSWIM6, RILPL1, GREB1L, NLGN1, LMOD2, GRAMD1B, ZMYM2, FBXW7, IL6ST, NHLRC2, TC2N, SMYD1, PLIN5, NUS1, HEG1, LAMA4, GYG2, CCDC14, ARHGAP42, DMXL2, COL5A2, ZBTB7C, MT-CO3, LAMC1, ZNF609, CLEC2D, OGDH, GLIS3, EFNB2, GFOD1, TANC1, CBL, PLEKHA1, SMAP2, ERG, BZW2, ANKH, ATAD2, PKP4, ACO2, FNDC3B, SRPX2, PDE4DIP, NHS, CHPT1, MVB12B, LMO7, LRRFIP1, RABGAP1L, CENPP, FGF12, TBCK, ITSN1, FABP3, KLHL31, SMIM8, PIAS1, PPARG, SGCD, DENND1A, DKK2, RBM20, FAR2, FABP4, CDH13, CPEB4, NDUFS1, NIPBL, NPAS3, ARL15, FHIP1A, NR3C1, SPTLC2, ATP9B, CMIP, MAPKAPK2, FERMT2, EPC2, STARD13, SPECC1L, BACH1, WWC1, LRRFIP2, SNX2, ASPM, LCORL, PSEN1, MPP3, PTEN, AP3B1, HIF1A, RPS6KA3, LTBP2, STK39, NRP2, CMYA5, MAPK4, SUGP2, SNX6, SLIT2, MYOM1, FBXL17, GRIP1, L3MBTL4, RBMS3, LYPLAL1, RSRC1, B2M, AKAP9, ATF7IP2, RASGRF2, RBL1, ADAM12, TAOK3, ETV6, SMAD1, RBM24, ACO1, BCL2L13, MYO5A, RCSD1, KALRN, CPQ, BCAS3, PCM1, ECHDC2, PDGFRB, NEBL, MIS18BP1, AKAP13, RNF213, PPP6R2, MACF1, MRC2, DOCK8, LEPR, IBTK, PYGB, PAG1, CDKAL1, MYBPC3, PTPN2, RARB, SIPA1L3, PXDN, RNGTT, MAPRE2, DGKG, ARHGAP11B, LIMS1, MSR1, ROCK1, ABHD5, TTN, PDLIM3, FTO, SLC27A1, PAM, STXBP5, TANC2, PDE3A, MYCBP2, MS4A4A, SGPP2, UBE3C, SLFN12L, MYO1B, NRIP1, FHL1, LRRC39, PABPC1, AIG1, RASSF8, SIL1, DNM2, ROCK2, NBEAL1, ACTN2, OSBPL3, VMP1, PPM1K, DMXL1, EML4, MAGED1, FKBP5, PCSK5, ASB18, COL4A5, PLSCR4, MRAS, ACSS3, ACER3, MLIP, CDC42SE2, SPIRE1, BCO2, CSAD, CADM1, NCAPG2, ARIH2, MCF2L, HERC4, FHIT, CTBP2, ELMOD3, CDK17, HELZ, ATG7, ENG, CTNNA3, EZH2, UGP2, FARP1, PAFAH1B1, COL15A1, ZRANB2, FRYL, NCOR2, ATP2C1, UBR5, IQCJ-SCHIP1, STK38L, SLC25A36, ARID5B, NKAIN2, TAOK1, UACA, ABLIM1, PEBP4, RTN3, EXT1, PTPRF, SOS1, FHOD3, PIK3R3, TBC1D22A, RAB7A, COL6A3, NRAP, PGM5, KAT6B, MBNL1, GALNT18, CDH19, VWA8, FBXL5, MON2, SCAF11, DCUN1D2, SEC14L1, PTPRB, GOLGA4, PDZRN3, P4HA1, CMSS1, MELK, ASPH, HNRNPA2B1, NEGR1, MYL2, SHROOM3, PNPLA2, MGAT5, MARK3, PDGFC, SHPRH, CDIN1, PTPRC, ARID1A, RNF144B, DECR1, APOLD1, PARVA, XPR1, PRRX1, FCHSD2, KIF11, DIP2C, XKR4, ATF7IP, NDRG3, FRMD6, NOSTRIN, VOPP1, CACNB2, MYRIP, KHDRBS1, SYNDIG1, SORBS1, ZNF586, FANCI, SYTL3, MCTP2, IGF1R, BRCA2, CLMN, FIGN, TTC3, PRKCA, ARHGEF7, EHBP1, KIF1B, TTLL5, CELF1, CADPS2, KCNN2, MTMR3, TUBGCP3, ZNF827, ZNF710, LGR4, RAB31, RUNX1, BIRC6, UBE2D3, MT-ATP6, ZNF536, CHST11, PTPRS, RAB10, C2CD5, SMAD6, VWC2, TBC1D8, ARHGAP5, AVL9, PPP1R1C, CD247, LRBA, TACC2, PPP2R5C, DYNC1I1, ABCC5, DIP2B, ERBB4, EYA2, RICTOR, ASAP2, XRN1, CDH11, NXPE4, UBE2R2, PPP6R3, APPBP2, MAOA, PREX1, NRXN1, ZNF644, SGMS1, HSDL2, MYO1F, PLCXD3, CHRM2, UBE2D2, DDAH1, MYL3, MYOZ2, YAP1, NKAIN3, FOXK2, KIT, FAM111A, LPL, BCL2, MYPN, CEP152, SAMSN1, SPG11, BMP2K, EMC10, COL4A1, PDE4D, ALPK3, CYYR1, CALCRL, USP32, ANO2, ABCA6, WWOX, BAZ1A, KLHL24, DLC1, CCDC18, SUMF1, PRKD1, KATNBL1, GCNT2, STAG1, LARP4B, RPS6KA2, KCTD8, ASCC3, CBFB, USP9X, USP13, SLC24A3, CADM2, FHL2, ARIH1, DDX60L, PPP2R3A, PSMA1, SAMHD1, PRDM16, NDUFS4, KDM3B, ACOT11, CDK15, MAP1B, FBXO11, CHD2, SPHKAP, MAP3K3, CHD1, FBXO34, APBB1IP, SEC31A, COG5, N4BP2L2, LAMB1, TBXAS1, LSM14A, NFKBIZ, CASQ2, HECTD1, PDXDC1, COLEC12, PKN2, VEGFC, ANK2, FAP, CDC27, PLXNA2, PRIM2, CAMK1D, R3HDM2, ATE1, PARD3, ESRRG, RNF111, GMPR, KCNT2, SPOCK1, EPB41L4A, ZNF117, CYP2J2, GTF2IRD1, CLCN3, FSD2, DENND2A, MYH6, SLC44A5, COMMD1, MPP7, ZNF292, GALNT10, IQSEC1, TAF15, CPED1, RIN3, GPI, MED13, HPGDS, ABCA1, LIPE, OSMR, BRCA1, PTPN14, SAMD12, ZFC3H1, MAPK14, ST3GAL3, CCNH, KIAA0319L, SLC8A1, GLYR1, GATAD2B, SAMD3, LCLAT1, MMRN1, ROR1, VPS13B, CRLS1, POLQ, CIT, KIAA1671, KCNIP2, QKI, UBE2K, PIP4K2A, DOCK3, YPEL2, SP3, HADHB, ATF7, SUZ12, ACACB, ZNF704, PHACTR4, DACH1, FAF1, SRL, KCND3, SRRM2, MECOM, PLCL2, DOCK2, NEMF, CD163, EBF1, ZNF407, ADAM10, ENOX1, ADHFE1, MYOM3, PPARGC1A, WIPI1, PPP1R13B, VPS8, FILIP1L, SORCS1, UBE2B, DMD, CPEB3, CUL3, COX10, PDE8A, SH3RF1, PKHD1L1, RYR2, SLC7A6OS, PDE7A, EPS15L1, TBC1D4, RGS5, SCN7A, SLC1A3, EPS15, MCU, MYOM2, PPARGC1B, HYCC1, RAPGEF6, ADCY9, ABR, STX8, GJA5, ABCA9, ABHD2, CTDSPL2, CEP192, ENTREP1, PAK2, MFSD11, USP3, EIF4G3, TTC7A, ATP2A2, ACSL1, ATXN1, CNTLN, ARID2, CNTRL, GRK5, PDZD2, HIVEP2, SEMA3D, UBE2H, EPAS1, PTK2B, F8, PDE4B, RNF24, SIK3, FUS, CCDC102B, DNAJC5, ERC1, SGK3, MYLK3, EDA, ITPR1, LMNB1, EXOG, SSH2, NCAM2, PHACTR1, IL18R1, ITSN2, B4GALNT3, ZFR, ATP1A2, FAM13B, PARG, MITF, PTPRE, MACROH2A1, SKAP1, SLC39A8, MS4A6A, MYO9B, DIAPH2, CSDE1, DISC1, SYK, PLN, VSIG4, FRY, HOMER1, DTNA, RNF207, DENND4C, MAN1A1, EPB41L3, ARFGEF2, JARID2, GAS2, SNX13, EXOC6, NSD1, TXNIP, SLC2A9, LAPTM4B, SLC12A2, CDC14B, FLT1, VPS53, SDHA, TAB2, RCAN2, CTSB, GATA6, FGF14, NAALADL2, AFG2A, PALLD, ATP1B1, PPA2, GHR, INPP4A, SUCLG2, POPDC2, DYM, PUM2, RBPMS, HIP1, CAMK2D, SAT1, MEIS1, FCHO2, TCF12, PNISR, LYVE1, LDLRAD4, RALYL, RCOR1, SNRPN, NRG2, CKMT2, KDM2A, SKAP2, GSE1, MAN2A1, RRM2, ADPRHL1, PSME4, OBSCN, RELN, SVEP1, TCF7L1
Column: mmc1.xlsx-ST_2-Unnamed_0
Caption: Multimedia component 1

Genes (1273): RBL1, LPAR1, GARNL3, MTUS2, CLTC, PKHD1L1, DIAPH3, MYL3, SIK3, LEPR, LARP4B, ACOT11, GJA5, MTHFD1L, AFF3, RNF213, SAMSN1, ANKRD1, GLIS3, CEP350, PHACTR4, ITFG1, CDIN1, PLA2G5, TC2N, COL1A2, SOS1, DHRS3, PDE3A, FER, GATAD2B, NID1, CENPK, MELK, MAP4, KLHL2, ZBTB20, COLEC12, ARHGAP5, CPQ, ST6GALNAC5, CAMK1D, SH2B3, KIAA1549, DENND1A, UBAC2, SPOCK1, DCUN1D2, ZFP36L1, MPP3, MYOCD, NFKBIZ, PARP8, PNISR, MIS18BP1, CNTNAP3B, GNG7, HIVEP3, TBC1D14, LTBP1, AKAP9, RBPJ, ATF7IP2, KTN1, ACYP2, SVEP1, GTF2I, KBTBD12, PPP1R9A, PDLIM5, CNOT1, CBL, CACNB2, DACH1, CDKAL1, ROR2, RASGRF2, MS4A4A, ARHGAP18, AKAP12, AKAP13, MNAT1, CUL3, GRB2, IL1RAPL2, SLC9A9, XYLT1, CBFB, PTK2B, ADCY9, SLCO2B1, ZNF207, PHC3, NEK10, PKP4, ZNF91, MON2, EMP1, SMYD1, ADAM23, NBEA, PALLD, NSF, GATA4, CREBBP, VTI1A, FAP, RNF13, FCHSD2, GALNT10, CR1, EGFR, GSN, LMOD2, SLIT3, EHBP1, IQGAP1, SOX5, MT-CO3, VPS8, TACC3, GREB1L, CAMK2D, ITGAV, TAB2, PACSIN2, ERG, LRRK2, ITGA6, CSRP3, PELI1, NNT, SLC19A3, ANO6, CNTRL, MMS22L, SGCD, LARP1, SETX, MAPRE2, CCNY, PCOLCE2, IPO9, GTF2IRD1, SORCS1, ARIH1, GRAMD1B, ASAP1, MGST1, RB1CC1, PDE3B, MYBPC3, APOLD1, YAP1, PARP14, BAZ1A, UBE2R2, MAP3K3, ROCK1, BRIP1, CCDC102B, SCAPER, ACTN1, NOSTRIN, GRIP1, HIVEP2, TTC7A, LRRFIP1, SPRED2, CEP128, EPS8, LONP2, AUH, CDK17, GMDS, RAP1A, LCORL, MRAS, COL3A1, KIF13A, TANC2, ENTREP1, IQCJ-SCHIP1, ELMOD3, ASAH1, ZMYM2, RNF24, ATP2C1, KLHL24, FCHO2, NHS, ITLN1, NRXN1, STRN3, C2CD2, DOCK9, VOPP1, ATAD5, RNF152, SCLT1, EMCN, ATP1A2, ASB15, PRRC2B, CAPN7, KIF21A, TAOK1, IL1R1, KHDRBS1, SGMS1, PTBP2, KIAA0232, UBE2B, F8, CAB39, ZNF710, MAN1A1, PTPRS, CCDC80, VKORC1L1, MYH6, VWC2, DENND2A, SHROOM3, CDH13, ADIPOR2, MROH7, RHOBTB3, ACO2, MTDH, AFG2A, APP, PSEN1, SLC16A7, UBR3, BIRC6, FBN2, ZFHX3, FOXO3, CPEB3, MAP4K3, ZEB2, ARHGAP6, ZBTB38, DOCK2, SNX9, CIT, ATF6, MACROH2A1, ITPR1, MAN2A1, GLYR1, CADM1, PKN2, ANK3, MARK3, PLIN5, FHL1, ABCC5, UBE2H, STXBP6, USP33, BZW2, SBF2, VWA8, PRDM16, RERE, FOXK2, MANBA, PRH1, MAPK14, ELOVL5, NDUFA10, SND1, TTBK2, CCDC14, GIGYF2, FHOD3, ASPM, FBXO11, FOCAD, PYGB, PRICKLE2, LYVE1, GYG2, RBMS1, ACVR1C, GATA6, KAT6B, EXOG, CDH11, DMXL1, SHPRH, BACH1, COL4A4, FRMD4A, PCGF5, PCCA, SPON1, MEST, CCDC18, NSD1, PLCXD3, TXNIP, PRKCA, CD163, DEK, HMCN1, ACACA, SULF1, RTN4, CHST11, RAMP1, RNF150, USP32, ZRANB2, PECR, CPVL, PLIN1, VSIG4, DOCK11, MAPK4, PPP1R12B, MTFR1, MERTK, GUCY1A2, YAF2, GHR, TBC1D22A, LAMB1, TBX5, OSBPL9, FGF14, ADK, SLFN12L, NOX4, PPP1R13B, PARD3, GALNT18, TBC1D1, SLC44A5, CHL1, SRPX2, HOMER1, PHTF2, EPHA3, PAK2, PDGFRB, NBEAL1, HNRNPH1, KIAA1217, EZH2, NKAIN2, ABCA6, TUBGCP3, DOCK3, ZNF680, RPS6KC1, CDC14B, FANCI, SPRED1, PDXDC1, SMYD2, INPP4A, ACSS3, RALYL, KNTC1, LGR4, NKTR, DOCK5, FN1, DAAM1, DPYD, USP9X, SH3RF1, RGL1, LIMA1, CEP192, DPY19L2, SLC25A36, PTGER3, GAB3, DLC1, SGPP2, SYTL3, NPAS3, PIK3R3, POU2F1, LUC7L2, CHSY1, FRYL, SUGP2, BCL6, ARGLU1, STARD13, KANK1, RASSF8, IFI16, FGF12, DCN, FAR1, PSMA1, PDE4D, VPS13C, STRN, PDE1C, DYNC1I1, HP1BP3, PDE4DIP, CADM2, PACRG, NDRG3, RUNX1, KAZN, PI4KA, KDM3B, HELZ, UGP2, C7, WWC1, TTC17, SMG1, HERC1, PREX1, FBXW7, PIP4K2A, XIRP2, NDUFS1, LDLRAD3, SMAD6, SAMD12, RFTN1, CRIM1, EMC10, ANK2, PSD3, SEC14L1, N4BP2L2, FNDC3A, MECOM, MAMDC2, MS4A6A, COL6A3, ZNF638, MTR, CHPT1, ARHGEF7, PRKCH, LMO7, CEP170, HTT, MYH11, USP25, TBCK, SH3BGRL, KCND3, HOOK2, NDRG4, SSH2, IBTK, ABHD5, DDAH1, NCAM1, FUS, GOLGA4, ATP2B1, SIPA1L3, IL6ST, CHST15, NDUFS4, NFATC3, ZNF644, KIAA0319L, MYL2, FAR2, SAT1, NCAPG2, SCAF11, DTNA, ELK3, CLCN3, BRCA2, STXBP5, MAP1B, NAIP, EXT1, PDZRN3, ATP9A, DIP2A, RBFOX1, TTC3, ETFA, STAB1, TACC2, PTPN14, PIK3R5, SPPL3, EYA1, PLN, FERMT2, SRSF4, SLC39A8, CYYR1, MTMR3, NIPBL, HNRNPA2B1, CTBP2, RCSD1, SORBS1, VPS53, PSME4, AIG1, PUM1, ATP1B1, SNRPN, MCTP1, MLF1, TSHZ2, NEBL, RPS6KA3, JAZF1, JPH2, NALF1, XPO1, SRSF11, CENPP, LPL, ZFC3H1, JARID2, DAPK2, PIK3C2B, HHATL, MAML3, CTNND2, PHLDB1, IKBKB, ADAM10, CHD2, NEK7, PHACTR2, AP2A2, DDX60L, SLC12A2, COA1, LRRC2, RAB7A, ACTN2, SOBP, ABR, FOXO1, PPP6R2, LIPE, HNRNPC, STRBP, FSD2, COX10, SLC35F1, BNC2, NFE2L2, IRAK3, SH3PXD2B, USP15, NPAS2, EPS15L1, MAOA, STAT4, MAGI2, RAB10, SGCG, FAM111A, SOS2, ZNF586, FBXO34, TCF7L2, ANGPTL4, NXPE4, ETFDH, PPP3R1, PARVA, NABP1, LRRFIP2, ZNRF1, ST3GAL6, SRGAP2, NAALADL2, ZFAND6, SRRM2, CTDSPL2, SORT1, GIT2, ANO5, BARD1, STX7, NEGR1, CSGALNACT2, LNPEP, GPI, FBXL20, PPA2, BNIP3L, VWF, OSMR, CRLS1, KIF1B, TAF15, SLA, RABGAP1L, UBE2D2, ABLIM3, SLC7A6OS, CAPZB, ADCY6, SEC31A, CMYA5, POLA1, CDH2, PPP2R5C, CYP2J2, VEGFC, FNBP4, MGLL, ATR, OSBPL3, FAF1, PABPC1, SCN7A, PLEKHA1, ALPK3, RNF216, SPHKAP, KATNBL1, DCP1B, PLXNA2, HADHA, PRKDC, CPED1, GRK5, HPGDS, SNX29, MAP2K5, RBM24, FBXO32, RAB31, FBXL17, ADAM12, EYA4, GMPR, CADPS, MAP3K2, KIF11, CHCHD3, NEMF, VPS13B, MGAT4C, PLXNA4, SLC24A3, FRMD5, PARP4, BCAS3, MAN1A2, PNPLA2, MSI2, ABCC9, RB1, USP13, ACER3, KCNT2, ADIPOQ, ZNF827, UBR2, RNF115, SYNDIG1, MAGED1, XPR1, PKD2, SUZ12, SMC4, SMYD3, SDCCAG8, GAS2, FHIT, BUB1B, LSM14A, LRRTM3, KLHL7, EBF1, VPS13A, LDB2, DPYSL3, ADAMTS12, PPP2R1B, INSR, MYRIP, ATP8B4, OGDH, PCSK5, MRC1, GARRE1, CKAP5, PPARGC1A, XRN1, FNDC3B, NHLRC2, ZHX2, PPP1R1C, ASTN2, TBC1D5, TANK, MYLK3, MPC1, TCF12, CBR4, DIP2C, NEXN, LAMA4, CRADD, HIP1, MYOM1, MGST3, FCGR2A, DAAM2, WWOX, RAB28, STX3, SORBS2, ADCY5, ABCA10, TBC1D4, NKAIN3, ATOSA, PXDNL, HDAC9, ABI3BP, MYH7B, UBE3C, SMAP2, NCOR1, ADAMTSL1, ANTXR1, MAPK1, PPARA, PXDN, PPP6R3, DKK2, STK38L, PBX3, COL12A1, PCM1, BTNL9, ABCA8, FHL2, RHOT1, DOCK8, LMNB1, RNF149, LCLAT1, BICC1, MLXIPL, ADHFE1, CCNH, TAOK3, NLGN1, RYR2, SMIM8, SPTLC2, USP28, ARID1A, FRMD4B, GBF1, P4HA1, C2CD5, FILIP1, NRIP1, SP3, MYH7, FNIP2, PDZD2, DNAJC5, RCOR1, SMG6, AGAP1, FGD4, ALPK2, CADPS2, DGKG, SPECC1L, HMGN3, MACROD2, BTRC, VPS45, NCOR2, GABRE, FABP3, LDB3, PCDH7, SRPK2, PRRX1, CDK19, FNIP1, FLT1, SLIT2, BCKDHB, ADAMTSL3, MRC2, GFPT2, FAM13B, FBXO40, UVRAG, SAMD4A, RGS5, PDGFC, ZNF704, EMB, ASCC3, HIF1A, TANC1, RAB2A, PFKFB3, ASAP2, ATE1, HIBCH, DOCK10, GCNT2, NMD3, CDC27, MCU, ACO1, MTSS1, SAMHD1, PRKAA2, UBE4B, PDE7A, MFGE8, CCDC141, COL22A1, FARP1, MYOM2, AKAP6, ERC1, TBC1D8, MBNL1, OSBPL1A, SEMA5A, HSPG2, PHACTR1, ECHDC1, NCEH1, PLCG2, SRL, POLQ, DHRSX, CLMN, DGKD, COG5, CD163L1, RBMS3, STK33, DNAAF9, KLHL31, PUM2, QKI, STIM1, SMOC2, CASZ1, SPPL2A, SLC39A11, SLC2A9, BICD1, MYOZ2, PDK4, MCTP2, GABRB1, IL18R1, ITSN2, SUCLG2, PPARGC1B, FIGN, GOT1, WWTR1, COL4A1, KYNU, ADH1B, XKR4, CHRM2, ASH1L, PRRC2C, PHIP, EPB41L4A, MBNL2, PID1, PKP2, DENND4C, ITCH, ZNF536, UBE2G1, AVL9, LAPTM4B, MAPKAP1, MYO18B, FASTKD1, RREB1, KDM6A, DNM2, MDH1, PRKCB, KIDINS220, RNF130, ZNF609, RRAS2, EFNB2, SPIRE1, CLMP, COL15A1, ARL15, HECTD4, BBS9, POPDC2, XRCC5, FILIP1L, PAFAH1B1, TCF7L1, SLC20A2, RNF111, PHKB, VIPR2, PRG4, SLC1A3, NRXN3, HERC4, FTO, LDLRAD4, NCAM2, MICAL3, RTN3, MYPN, EDA, MLLT10, CASQ2, ATF7, FBN1, ETV6, HAS1, VCAN, KCNN2, RAPGEF1, COL4A2, ROR1, ACACB, HSDL2, MSR1, PIK3C2A, EPB41L3, GBE1, EHMT1, EXOC4, RNF38, SDHA, ZNF117, MDFIC, NCKAP5, OBSCN, BCO2, ATF7IP, ROBO1, PDS5A, TXLNB, WNK2, MYO9B, RCOR3, DIAPH2, DLG2, BMP2K, EXOC6B, ITIH5, RABGEF1, NFKB1, SIPA1L1, EPAS1, PARG, PAM, COMMD1, HNRNPU, LSAMP, PITPNC1, ARHGAP11B, RGS6, CHD1, ERBB4, MTARC1, ARFGEF2, FRMD3, YPEL2, SLC8A1, KLHL29, SGK3, ARHGAP42, NSMCE2, WIPI1, ITGA1, FMNL2, PLIN4, CCSER1, LRBA, CUL4A, CMIP, MYO1D, MAP2K1, RRM2, SNX13, MAPK8, ATXN2, DIP2B, NRAP, FOXP2, B4GALNT3, PIAS1, SLC7A6, PALMD, BCL2, CYRIB, SUMF1, ACSL1, XPO4, SIK2, MYO1B, GSE1, CDH19, SPATS2L, PDLIM3, SLC25A12, PTPRC, MLYCD, ABLIM1, CPEB4, RSRC1, KCNMB2, ECE1, FHIP1A, FAM13A, FMN1, RNF207, SVIL, R3HDM2, ZSWIM6, PTBP3, FBXL5, ANKH, FABP4, UACA, CAT, ZBTB7C, MAST2, ENOX1, HEG1, SLC25A4, ABCA9, AGBL4, PTPN2, ABCA1, KIT, DENND5B, CALCRL, MEIS1, RASA1, POSTN, DMXL2, LTBP2, STAT3, FLNB, ELL2, KCTD8, IQGAP2, BRCA1, JAK2, STAG1, CTSB, AP3B1, PPM1K, MAP3K8, PECAM1, MGAT5, MYOM3, ADPRHL1, TXNRD1, SOD2, VPS13D, SNX6, FRY, MVB12B, PIK3R1, DNAJC13, RAF1, PBRM1, ATP2A2, GRB10, ANO2, ENG, CTIF, ATRN, HERC3, ASB18, MAPKAPK2, ROCK2, EPC2, NFIC, RBPMS, SKAP1, LAMC1, VCL, LCOR, RAPGEF6, CPA3, PPP1R12A, GAB2, MYH9, ZNF33A, STK39, DES, PLCL2, PRKD1, MYO1F, ARID2, UGGT2, PDGFD, ZNF292, RIN3, DYRK1A, CELF1, DECR1, DISC1, EYA2, EGFLAM, ARIH2, SMCHD1, SLC27A1, UBR5, ADRA1A, SPG11, COL4A5, NR3C1, RBM47, ZFR, CSDE1, CAP2, PIP5K1B, UBE2K, CKMT2, MLIP, PTEN, ZNF148, MID1, ESR1, ZNF407, SLTM, ATAD2, CERS6, DMD, BRWD1, CDK5RAP2, EIF4G3, RCAN2, PDS5B, PDE4B, CLASP1, CSAD, PPP2R5A, RNF144B, KDM2A, ECHDC2, SAMD3, KIRREL3, NR6A1, CUX1, NUS1, MT-ATP6, PEBP4, ASPH, AFG3L2, PRIM2, HECTD1, PTPRB, ARID5B, CLEC7A, RICTOR, ATP9B, CCDC88A, CCM2, LYPLAL1, STX8, KCNIP2, PTPRF, ATG7, SIL1, COL5A2, CDK15, NRG2, CHD9, BCL2L13, F13A1, RALGAPA2, MAPK10, WAC, ACSM3, TTLL5, MYCBP2, PRKAR2B, CMSS1, SLMAP, SMC5, CNTLN, SYK, ITSN1, NFYC, TBL1XR1, LRRC39, ABHD2, APBB1IP, MYO5A, DPF3, USP3, SKAP2, LIMS1, DYM, CTNNA3, RILPL1, RBM20, GFOD1, DRC8, IRS2, PAG1, IGF1R, RNGTT, HADHB, CEP152, UBE2D3, ACSS2, CAV2, FKBP5, CEP85L, ELF2, MS4A4E, SLC11A1, SNX2, ESRRG, CAPZA1, ST3GAL3, PPARG, PPP2R3A, IKZF1, REEP1, APPBP2, TBXAS1, NAMPT, MFSD11, MITF, GRIP2, SCN5A, SIRPB2, USP24, AQP7, TTN, RARB, CGNL1, EVA1C, VMP1, MCF2L, ST6GAL1, PDE8A, ENTPD1, IQSEC1, IGF1, MED13, REV3L
Column: mmc1.xlsx-ST_3-Unnamed_0
Caption: Multimedia component 1

Genes (406): CPEB3, MYPN, KCNMB2, ARHGAP5, PPARGC1B, ADPRHL1, SHROOM3, GATA4, CBR4, ALPK3, B4GALNT3, MICAL3, SLC25A36, UBE4B, UBR3, SLC7A6OS, FNDC3A, GCNT2, NEK10, ARFGEF2, CAPN7, GRAMD1B, SPIRE1, EYA1, FNIP2, PRDM16, SGCG, COL4A5, PDE7A, NRAP, GLYR1, GAS2, FILIP1L, PLCXD3, MFSD11, RARB, ANKRD1, KLHL24, MEIS1, MAP4, RALYL, GTF2IRD1, ATP2C1, CYP2J2, PHACTR1, ARIH2, MTR, NEK7, KIF1B, WIPI1, GATA6, PPP1R9A, LDB3, SLC8A1, FGF12, ERBB4, LPL, ACO2, DAPK2, SORBS1, FHL2, DLG2, N4BP2L2, PLN, FSD2, EXOC6B, KTN1, ATP1B1, ITGAV, DDX60L, TTBK2, STRN, MYOM1, CEP85L, ABCC5, EPS15L1, ABHD2, DRC8, ACOT11, ZNF680, SLC20A2, FHL1, ADCY9, NDRG4, KIAA0232, PDE4DIP, SLC27A1, HADHA, ATF7IP2, CPEB4, TBX5, YPEL2, RICTOR, MRAS, DPY19L2, CKMT2, STK33, MYOM3, PRKAA2, GREB1L, SLC16A7, SMYD1, FILIP1, ZHX2, RAF1, PSME4, SDHA, CADPS, PEBP4, ZNF827, RNF216, CTNND2, CSRP3, SAMD12, LRRC39, FBXL20, KLHL7, CSDE1, FAM13B, ANO5, PRH1, AFG3L2, UBE2G1, MYOM2, MSI2, HOOK2, NNT, SPPL2A, GNG7, FBXL17, HHATL, MITF, MYH7B, ROR1, KCNN2, STXBP6, CLCN3, SAMD4A, ADAM23, PSD3, TXNIP, STK38L, ADRA1A, MYLK3, SCN5A, CACNB2, TACC2, ENOX1, CHRM2, FASTKD1, RHOT1, VPS8, ADCY6, KIF21A, EMC10, PPARGC1A, ZNF407, DES, NDUFS4, IGF1R, GAB3, SLMAP, CDH2, SNRPN, NCKAP5, MTFR1, PDLIM5, JPH2, PPP1R12B, XPO4, MYH7, ST3GAL6, KAT6B, MYL3, PIP5K1B, NCAM1, ANK2, NHLRC2, USP13, BCO2, PARG, NCEH1, LRRFIP2, CMSS1, MYL2, SORBS2, FHOD3, ENTREP1, GPI, PLEKHA1, MARK3, ATP2A2, GOLGA4, ZNRF1, KLHL31, FNBP4, ESRRG, PPP2R3A, DENND5B, MTUS2, DPF3, STRBP, PCDH7, MACROD2, RAMP1, TXLNB, EYA4, CUL4A, NBEA, BTRC, MLYCD, RAB28, MT-ATP6, MAP4K3, CAMK2D, FOCAD, CAV2, CHPT1, OBSCN, CASQ2, IQCJ-SCHIP1, DHRSX, RILPL1, TANC1, CRADD, PALLD, HERC3, SPHKAP, RYR2, CPVL, RCAN2, PDK4, ACYP2, ANKH, CCSER1, RB1CC1, TBC1D8, MYBPC3, BZW2, MYOCD, NXPE4, MPP3, DMD, PACRG, ASCC3, XPR1, NDUFA10, SMIM8, NEBL, DCUN1D2, POPDC2, NDRG3, ZNF91, CDIN1, R3HDM2, GRIP2, LYPLAL1, GARNL3, QKI, ADHFE1, VPS45, MT-CO3, MROH7, REEP1, VWA8, IBTK, PAM, VIPR2, INSR, KBTBD12, VPS13A, ATP1A2, RABGAP1L, MYOZ2, ATE1, ASB18, LMO7, MLIP, HDAC9, ADCY5, MPC1, GBF1, LRRC2, ZNF638, MDH1, USP28, CPED1, UBE2H, RBM24, PPM1K, MGST3, NPAS2, HSDL2, ETFDH, NFYC, PLCL2, NDUFS1, COA1, LRRFIP1, ABLIM1, HADHB, ASAH1, CTNNA3, SMYD2, DCP1B, RNF207, FBXO40, FHIP1A, KANK1, SLC25A12, LARP1, PIK3R1, CHCHD3, PCGF5, FBXO32, NR6A1, COX10, GOT1, CERS6, LMOD2, FRY, WNK2, SRL, GABRB1, SLC25A4, DYNC1I1, HOMER1, MYO18B, PDLIM3, DECR1, LRRTM3, PYGB, VWC2, ACTN2, RBM20, KIAA0319L, LCLAT1, TTN, CLASP1, VCL, FBXW7, PPA2, FHIT, MAPK4, PPP1R1C, PKP2, CMYA5, DOCK3, SLC7A6, FABP3, RBPMS, KIF13A, FBN2, EXOG, RNF150, XIRP2, PPARA, AUH, RCOR3, HMGN3, CAP2, MAP2K5, MAST2, MAPKAPK2, MAGED1, COMMD1, CASZ1, MYH6, P4HA1, DTNA, NLGN1, ASB15, CDH13, CCDC141, UBE2B, PXDNL, ZNF586, ZBTB38, NRG2, COG5, AKAP13, PDZRN3, PPP1R13B, SVIL, OGDH, GMPR, AIG1, YAF2, CDC14B, MAPRE2, AKAP9, NEXN, SYNDIG1, TXNRD1, KCND3, TBC1D4, MLF1, SGCD, LAPTM4B, PDE3A, ALPK2, BCL2L13, KIDINS220, NMD3, DGKG, AKAP6
Column: mmc1.xlsx-ST_4-Unnamed_0
Caption: Multimedia component 1

Genes (365): MPC1, SCN5A, RYR2, STRN, KAT6B, MAPK4, FBXL20, RAF1, KIAA0319L, NEK10, HMGN3, SGCD, MDH1, RILPL1, KIF13A, SGCG, NMD3, UBR3, CMYA5, KLHL7, JAZF1, MYOZ2, UBE2B, FBXW7, FNIP2, SLC25A12, TBC1D8, PLN, YAF2, COX10, BTRC, FILIP1, MICAL3, TBX5, ACOT11, SNRPN, CAPN7, RABGAP1L, GOLGA4, LMOD2, BZW2, ASB15, KIAA0232, PPP2R3A, GARNL3, RAMP1, ZBTB38, MAST2, FBXO40, DCP1B, TXNIP, CDH13, NDUFS1, NDRG3, CAP2, SMG1, SORBS2, GATA4, SLC20A2, UBE2R2, ZNF148, PIK3R1, CNOT1, IQCJ-SCHIP1, DTNA, PIP5K1B, PPP1R13B, FBN2, MAGED1, ARHGAP5, PDE4DIP, KIDINS220, CDIN1, PDE3A, SPIRE1, LRRTM3, PPA2, GTF2IRD1, LAPTM4B, RNF150, ESRRG, NEBL, KCNMB2, PPP1R1C, WNK2, GMPR, CASQ2, UBE2G1, MT-CO3, MYH7B, DOCK3, PPARGC1A, FGF12, SLMAP, P4HA1, LCLAT1, LRRFIP2, SHROOM3, RBM24, ANO5, ALPK2, ZNRF1, EXOC6B, SLC25A36, DDX60L, SMYD2, AKAP9, GLYR1, HADHA, ZNF680, FAM13B, IGF1R, SVIL, AUH, ARIH2, KLHL24, HDAC9, KLHL31, REEP1, MGST3, DHRSX, MPP3, DRC8, ADCY5, ABLIM1, SRL, MAPKAPK2, AIG1, HOOK2, DPF3, FHL2, CTNND2, DENND5B, FSD2, KBTBD12, DMD, VWA8, SDHA, ZNF586, CPVL, ACSS3, PDLIM5, MTR, CBR4, SLC16A7, ANKRD1, PAM, RCOR3, EPS15L1, FABP3, ITGAV, EYA1, WIPI1, ACYP2, FRY, HSDL2, FBXO32, PCGF5, NCAM1, PPM1K, NCKAP5, COG5, PDZRN3, CLASP1, R3HDM2, RAB28, CPEB4, UBE4B, FHOD3, SMYD1, PPARGC1B, ADRA1A, AKAP6, ABHD2, DLG2, STK33, ACO2, PDE7A, ACTN2, RBM20, SORBS1, MFSD11, NDRG4, PPARA, CCSER1, PSD3, CLCN3, XIRP2, LRRC39, EYA4, IBTK, PPP1R12B, MYO18B, HADHB, PEBP4, ADCY9, MTUS2, SLC27A1, ZNF638, MYLK3, CTNNA3, NFYC, ZNF91, N4BP2L2, CSRP3, CPEB3, PKP2, TACC2, RCAN2, FBXL17, PRKAA2, ALPK3, CAT, ADHFE1, FASTKD1, ATE1, AFG3L2, SEMA5A, PPP1R9A, SLC25A4, VPS45, DCUN1D2, MYOM3, NEXN, PCDH7, SPHKAP, MAP4K3, LRRC2, LTBP1, DES, CASZ1, NLGN1, GCNT2, SLC7A6OS, PALLD, NRG2, AVL9, GOT1, CHCHD3, CHPT1, GNG7, MYH7, RICTOR, ADPRHL1, VPS8, ATAD2, NR6A1, LDB3, RASGRP3, ERC1, ATP2A2, CAMK2D, ANK2, ENTREP1, PYGB, UBE2D2, MLF1, NNT, XPO4, GPI, BCL2L13, RARB, KCND3, USP28, MYOCD, SAMD4A, CPED1, OBSCN, MYOM1, LMO7, HERC3, NDUFA10, PLCL2, VCL, B4GALNT3, NEK7, VWC2, LYPLAL1, MLIP, ROR1, CYP2J2, CUL4A, TTBK2, DYNC1I1, NCEH1, GAB3, MITF, CAV2, MTFR1, CERS6, ANKH, NRAP, SYNDIG1, SLC8A1, CDK5RAP2, VIPR2, PSME4, COL4A5, CHRM2, STRBP, MYPN, PDK4, CKMT2, TANC1, GBF1, ZNF407, MRAS, PLCXD3, ATP2C1, ASB18, DAPK2, QKI, COA1, PACRG, ATP1A2, DPY19L2, CCDC141, BRWD1, ASAH1, ETFDH, TTN, CDH2, SPPL2A, PDE1C, ZNF827, PHACTR1, MEIS1, JPH2, MYOM2, NHLRC2, GREB1L, CRADD, TBC1D4, CADPS, NDUFS4, POPDC2, UBE2H, RNF207, KIF21A, ADAM23, ABCC5, PLEKHA1, ADCY6, VPS13A, FOCAD, SCAPER, DECR1, OGDH, CEP192, PXDNL, RHOT1, GAS2, MT-ATP6, MYH6, TXLNB, PRDM16, EXOG, GABRB1, USP13, STXBP6, KTN1, XPR1, MYL3, ERBB4, MYBPC3
Column: mmc1.xlsx-ST_4-Unnamed_1
Caption: Multimedia component 1

Genes (198): ACOT11, FHIT, CPED1, DPF3, LTBP1, NEXN, PDLIM5, PSME4, ENOX1, KCND3, PPP1R13B, WNK2, CRADD, SGCD, GRAMD1B, PDE3A, LRRFIP2, CBR4, LDB3, PPP1R9A, ANKRD1, NEK7, VWA8, CKMT2, PRKAA2, HOMER1, HDAC9, EXOC6B, ARHGAP5, MYPN, PSD3, SCN5A, IQCJ-SCHIP1, PKP2, NCEH1, JAZF1, MSI2, CPEB3, ANO5, TBC1D4, PDE7A, PACRG, RNF150, ADPRHL1, FGF12, HADHB, NDRG4, MAST2, SGCG, KAT6B, AKAP6, SPHKAP, ST3GAL6, ACSS3, PCDH7, SLC20A2, LRRTM3, INSR, MYO18B, PDK4, ZNF91, TACC2, SORBS1, GREB1L, SLC8A1, CDH2, CHCHD3, ANK2, KLHL7, DES, PPP2R3A, XPR1, CTNNA3, MYH6, COG5, CACNB2, ALPK2, PLCL2, ESRRG, CASQ2, PDE4DIP, SLC16A7, CCDC141, GAS2, MYOM2, KANK1, NBEA, PPARGC1A, NNT, MYL3, OBSCN, PXDNL, ERBB4, STXBP6, CDIN1, ACO2, PAM, GBF1, PIP5K1B, UBE2H, PIK3R1, MYLK3, SVIL, FBXW7, KLHL24, MYH7B, KIF13A, MYH7, TXNIP, PLCXD3, PDZRN3, DPY19L2, SAMD4A, CMYA5, CTNND2, SLC25A36, EYA4, MITF, RABGAP1L, FOCAD, ZNF638, OGDH, RYR2, ALPK3, NLGN1, BCO2, LRRC2, NEBL, DENND5B, MICAL3, CLASP1, NRAP, CAMK2D, AKAP13, MAP4K3, XIRP2, MTFR1, MYOCD, SLMAP, RBM20, QKI, MLIP, ATP2A2, N4BP2L2, SRL, FHL2, NPAS2, TTN, CCSER1, PALLD, LMO7, DLG2, FHOD3, ACYP2, DOCK3, FRY, KIF21A, VWC2, CHPT1, DMD, PPP1R12B, DYNC1I1, MAP4, NCKAP5, DTNA, ABLIM1, STK33, PHACTR1, FILIP1, RALYL, DGKG, SLC25A12, MYOM3, CERS6, UBR3, GATA4, DAPK2, MTUS2, KTN1, HSDL2, RCAN2, MYOZ2, FBXL17, CPEB4, AIG1, ZHX2, MYBPC3, PRDM16, RICTOR, MYOM1, CASZ1, VCL, ACTN2, PPM1K, NCAM1, KCNMB2, SORBS2, CHRM2
Column: mmc1.xlsx-ST_4-Unnamed_2
Caption: Multimedia component 1

Genes (179): FHL2, ZNF638, SGCG, PHACTR1, SLC25A36, XIRP2, LRRC2, FGF12, N4BP2L2, RCAN2, WNK2, SCN5A, CPED1, ALPK2, HADHB, NDRG4, COG5, RNF150, LRRTM3, DLG2, DPY19L2, TACC2, CHRM2, CLASP1, ACOT11, SPHKAP, CTNNA3, CCDC141, LDB3, PPARGC1A, PDE4DIP, PLCXD3, CMYA5, STXBP6, ANO5, UBE2H, PDE3A, PPP1R12B, MITF, NCKAP5, GBF1, PALLD, CAMK2D, SGCD, NRAP, CDIN1, FILIP1, MYBPC3, CTNND2, MYOM1, CASZ1, ERBB4, PXDNL, PDZRN3, OGDH, MYOCD, NEXN, GATA4, RYR2, DOCK3, AIG1, DENND5B, FHOD3, PPP1R13B, KLHL7, CCSER1, ARHGAP5, CBR4, NCAM1, SVIL, ANK2, FBXW7, UBR3, KIF21A, PPP1R9A, DES, CPEB4, TXNIP, DYNC1I1, PLCL2, MAP4K3, CDH2, SLC16A7, NLGN1, CPEB3, XPR1, MYLK3, ANKRD1, ZNF91, TTN, MYL3, PDLIM5, MYO18B, LMO7, FRY, TBC1D4, CERS6, CHPT1, QKI, EYA4, PIK3R1, IQCJ-SCHIP1, MYH7B, SORBS1, KTN1, ABLIM1, KAT6B, MAST2, DAPK2, ACO2, CHCHD3, BCR, MLIP, ESRRG, RBM20, MYH6, SLC20A2, PCDH7, MTFR1, OBSCN, SAMD4A, PACRG, SLC8A1, MYOZ2, MYOM3, KIF13A, PPM1K, KLHL24, ATP2A2, PPP2R3A, PSME4, PRDM16, VWC2, GAS2, RICTOR, DTNA, CKMT2, VCL, FBXL17, MYOM2, HDAC9, PDE7A, LRRFIP2, ALPK3, DPF3, NCEH1, MICAL3, PIP5K1B, PRKAA2, SRL, SLMAP, CASQ2, NEBL, FOCAD, MTUS2, PAM, MYH7, AKAP6, GREB1L, KCNMB2, STK33, ACTN2, PDK4, NNT, ACYP2, SORBS2, RABGAP1L, KCND3, DMD, EXOC6B, NEK7, SLC25A12, MYPN, CRADD, ADPRHL1, PKP2, HSDL2, PSD3, VWA8
Column: mmc1.xlsx-ST_4-Unnamed_3
Caption: Multimedia component 1

Paper: PMC10770621 (part 1 of 11)
